Paper: PMC8662937
Source: Rummagene, which extracts columns of genes from supplementary tables. Genes are given as human symbols even where the study used another organism, and not in the table's order.

Column: fgene-12-780780.nxml--Id
Caption: expression were younger (Figure 6E, p < 0.01), and all results are shown in **Table 1**  The relationship between PRS-scores and clinical characteristicsBAK1CASP5CHMP4CCASP6GPX4GZMAPRS-scores
Genes (6): BAK1, CASP5, CASP6, CHMP4C, GPX4, GZMA
